Paper: PMC4956265
Gene lists read by software from the paper's tables and supplementary files (Rummagene). Names were converted to human gene symbols, whatever the organism studied; row order is not kept.

Column: pone.0159693.s004.xlsx-Sheet1-S2_Table_Candidate_target_genes_of_miR-223
Caption: prediction algorithm miRWalk (http://zmf.umm.uni-heidelberg.de/apps/zmf/mirwalk2/) indicated that there were 90 potential target genes of miR-223 (**S2 Table**)  Candidate target genes of miR-223.(XLSX)  Click here for additional data file
Genes (90): AICDA, SOD2, FBXW7, ITGAM, AKT1, SOX2, RC3H1, CD4, CSF3, MEF2C, SLC22A3, LYZ, HSP90B1, SARS2, FOS, IL17D, NOS2, GPAM, PRDM1, NFKB1, E2F1, SLC2A4, SCD, IL6, KLF4, DICER1, STMN1, BCL6, ELSPBP1, DGCR8, RUNX1, MTOR, RUNX1T1, HMGA2, PRB1, NLRP3, COX8A, IL10, PDLIM5, HSP90AA1, PTPRC, FLT3, HMGB1, PIK3CA, MYC, CACNB1, OPRM1, ACE2, PCNA, CD36, JUN, DROSHA, PROM1, BCR, IFNG, NODAL, IL17A, TCF3, CCND1, ARCN1, KITLG, SYNE1, CD8A, CSF1, FH, JAK2, CASP3, IGF1R, AGO2, SMAD7, IRF4, IRAK2, BCL2, BBS9, IL1B, FOXO3, CD19, CEBPA, BID, APRT, TNF, FASN, LMO2, CASP4, BRCA1, CREB1, TLR4, CACNA1C, RHOB, ZAP70
